Paper: PMC9903683
Gene lists read by software from the paper's tables and supplementary files (Rummagene). Names were converted to human gene symbols, whatever the organism studied; row order is not kept.

Column: mmc17.xlsx-Sheet1-Table_S16_Gene_prioritization_by_DEPICT_for_asthma_and_COPD_Related_to_Table_S14_Table_S15_Table_S17_and_STAR_Methods
Caption: COPD by DEPICT overlapped with a gene prioritized for asthma using the same method (**Table S16**)  Table S16. Gene prioritization by DEPICT for asthma and COPD, related to Tables S14, S15, and S17, and STAR Methods
Genes (331): ABI3, ACKR1, ACKR5, ADAM19, ADAMTS4, ADAMTS9, ADGRE3, AHR, AKAP10, AKIRIN1, ALOX15, AMT, ANKRD28, AP1S3, AP5B1, APEH, APLF, ARHGEF3, ARL13B, ASXL1, ASZ1, ATP8B2, ATP8B4, BACH2, BANK1, BCL2, BCL2L11, BCL3, BCL6, BCL7C, BRD4, BSN, C1GALT1, C3orf62, C6orf118, CAMK4, CAMKV, CAPSL, CBL, CCL19, CCL21, CD247, CD28, CD70, CDC42SE2, CELF4, CFL1, CFTR, CHD1, CHRNA2, CHRNA3, CHRNA4, CHRNA5, CHRNB4, CISH, CLEC16A, CLEC4C, CPNE8, CREM, CSF2, CSF3, CTSB, CTSC, CTSW, CYFIP2, CYP1B1, DAG1, DCAF1, DEF6, DENND1A, DENND3, DEXI, DMXL1, DPP4, DRAM1, DUSP16, DUSP22, EIF4E3, EMSY, EPC1, EPHX2, ERI1, ESYT1, EXOC4, FASLG, FBXL19, FBXL20, FBXO11, FCER1A, FCER1G, FGF7, FMNL1, FMNL3, FNDC9, FNIP1, GADD45G, GAK, GATA3, GCA, GLB1, GLIS3, GNA15, GNGT2, GNPDA1, GPATCH8, GPR18, GPR183, GSAP, GSDMB, GTPBP2, HAS2, HDAC7, HEMK1, HHEX, HHIP, HIVEP2, HYKK, ID2, IFIH1, IHO1, IKZF3, IKZF4, IL13, IL18R1, IL18RAP, IL1R1, IL1RAP, IL2, IL21, IL21R, IL2RA, IL2RB, IL3, IL33, IL33R, IL4R, IL5, IL6, IL6R, IL7R, INHBC, INKA1, INPP5B, INTS12, IREB2, IRF1, IRF8, ITGA2B, ITGB8, ITK, ITPKB, ITPR2, JAZF1, JMJD1C, KAT5, KIF3B, KLHDC8B, KMT5A, KYNU, LIMD1, LRMDA, MAD1L1, MAD2L1BP, MANF, MAP3K14, MAP4K4, MAPKAPK3, MBD5, MED1, MED24, MED26, MEI1, MFHAS1, MGA, MIIP, MLKL, MNT, MON1A, MSL2, MST1R, MTF1, NAB2, NDST2, NEK6, NEMP1, NFIA, NICN1, NOL4L, NPNT, NRROS, NSUN3, ORAI3, ORMDL3, OTULIN, PBX3, PCSK7, PDCD1LG2, PHACTR1, PIGX, PIK3CD, PINX1, PKN3, PLAGL2, PLAU, PLCL2, PLD1, PLEKHG1, PLXNC1, PNPLA6, POFUT1, POLH, PRKCQ, PRR5L, PSMA4, PSMD3, PSTPIP1, PTK2B, PTPRC, PTPRJ, RABGAP1L, RAD51B, RAD54L2, RALBP1, RAPGEF6, RARA, RBBP8, RBM17, RC3H1, RETREG3, RHOA, RIC1, RILPL2, RIN3, RNF123, RORA, RORC, RPL23, RPTOR, RUNX1, RUNX3, SATB1, SBNO1, SCAF8, SEC24C, SEC31B, SERPINA1, SERPINB7, SERTAD2, SESN1, SESN3, SETD1A, SETD5, SIK3, SLC35E1, SLC39A8, SLC4A2, SLC9B2, SLFN5, SMAD3, SMARCC2, SMARCE1, SMG6, SNIP1, SOX7, SPEF2, SRF, STAG1, STAT3, STAT5A, STAT5B, STAT6, STEAP4, STX4, STXBP2, SUMO4, SUZ12, SYMPK, TAB2, TBC1D13, TBL1XR1, TBX21, TCTA, TDRKH, TESK2, TESPA1, TG, TGFBR1, THAP12, THEMIS, THRA, TJAP1, TLR1, TLR10, TLR6, TM9SF4, TMEM239, TMEM259, TNFAIP3, TNFAIP8, TNFRSF1B, TNFRSF8, TNFSF15, TNFSF4, TNFSF8, TOB2, TRAIP, TSLP, UBA7, UBAC2, UBE2D3, UPB1, USP4, UST, WBP11, WHAMM, WIPF2, WNT2, XAB2, XKR6, YRDC, ZBTB10, ZBTB46, ZC3H12D, ZC3H7B, ZFP36L1, ZGPAT, ZNF217, ZNF507, ZNF646, ZNF827, ZSWIM8

Column: mmc17.xlsx-Sheet1-Unnamed_1
Genes (333): ABI3, ACKR1, ACKR5, ADAM19, ADAMTS4, ADAMTS9, ADGRE3, AHR, AKAP10, AKIRIN1, ALOX15, AMT, ANKRD28, AP1S3, APEH, APLF, ARHGEF3, ARL13B, ASXL1, ASZ1, ATP8B2, ATP8B4, BACH2, BANK1, BCL2, BCL2L11, BCL3, BCL6, BCL7C, BRD4, BSN, C1GALT1, C3orf62, C6orf118, CAMK4, CAMKV, CAPSL, CBL, CCL19, CCL21, CD247, CD28, CD70, CDC42SE2, CELF4, CFL1, CFTR, CHD1, CHRNA2, CHRNA3, CHRNA4, CHRNA5, CHRNB4, CISH, CLEC16A, CLEC4C, CPNE8, CREM, CSF2, CSF3, CTSB, CTSC, CTSW, CWC25, CYFIP2, CYP1B1, DAG1, DCAF1, DEF6, DENND1A, DENND3, DEXI, DMXL1, DPP4, DRAM1, DUSP16, DUSP22, EIF4E3, EMSY, EPC1, EPHX2, ERI1, ESYT1, EXOC4, FASLG, FBXL19, FBXL20, FBXO11, FCER1A, FCER1G, FGF7, FMNL1, FMNL3, FNDC9, FNIP1, GADD45G, GAK, GATA3, GCA, GLB1, GLIS3, GNA15, GNGT2, GNPDA1, GPATCH8, GPR18, GPR183, GSAP, GSDMB, GTPBP2, HAS2, HDAC7, HEMK1, HHEX, HHIP, HIVEP2, HYKK, ID2, IFIH1, IHO1, IKZF3, IKZF4, IL13, IL18R1, IL18RAP, IL1R1, IL1RAP, IL2, IL21, IL21R, IL2RA, IL2RB, IL3, IL33, IL33R, IL4R, IL5, IL6, IL6R, IL7R, INHBC, INKA1, INPP5B, INTS12, IREB2, IRF1, IRF8, ITGA2B, ITGB8, ITK, ITPKB, ITPR2, JAZF1, JMJD1C, KAT5, KIF3B, KLHDC8B, KMT5A, KYNU, LIMD1, LRMDA, MAD1L1, MAD2L1BP, MANF, MAP3K14, MAP4K4, MAPKAPK3, MBD5, MED1, MED24, MED26, MEI1, MFHAS1, MGA, MIIP, MLKL, MNT, MON1A, MSL2, MST1R, MTF1, NAB2, NDST2, NEK6, NEMP1, NFIA, NICN1, NOL4L, NPNT, NRROS, NSUN3, ORAI3, ORMDL3, OTULIN, PBX3, PCSK7, PDCD1LG2, PHACTR1, PIGX, PIK3CD, PINX1, PKN3, PLAGL2, PLAU, PLCL2, PLD1, PLEKHG1, PLXNC1, PNPLA6, POFUT1, POLH, PRKCQ, PRR5L, PSMA4, PSMD3, PSTPIP1, PTK2B, PTPRC, PTPRJ, RABGAP1L, RAD51B, RAD54L2, RALBP1, RAPGEF6, RARA, RBBP8, RBM17, RC3H1, RETREG3, RHOA, RIC1, RILPL2, RIN3, RNF123, RORA, RORC, RPL23, RPTOR, RUNX1, RUNX3, SATB1, SBNO1, SCAF8, SEC24C, SEC31B, SERPINA1, SERPINB7, SERTAD2, SESN1, SESN3, SETD1A, SETD5, SIK3, SLC35E1, SLC39A8, SLC4A2, SLC9B2, SLFN5, SMAD3, SMARCC2, SMARCE1, SMG6, SNIP1, SOX7, SPEF2, SPIB, SPMAP1, SRF, STAG1, STAT3, STAT5A, STAT5B, STAT6, STEAP4, STX4, STXBP2, SUMO4, SUZ12, SYMPK, TAB2, TBC1D13, TBL1XR1, TBX21, TCTA, TDRKH, TESK2, TESPA1, TG, TGFBR1, THAP12, THEMIS, THRA, TJAP1, TLR1, TLR10, TLR6, TM9SF4, TMEM239, TMEM259, TNFAIP3, TNFAIP8, TNFRSF1B, TNFRSF8, TNFSF15, TNFSF4, TNFSF8, TOB2, TRAIP, TSLP, UBA7, UBAC2, UBE2D3, UPB1, USP4, UST, WBP11, WHAMM, WIPF2, WNT2, XAB2, XKR6, YRDC, ZBTB10, ZBTB46, ZC3H12D, ZC3H7B, ZFP36L1, ZGPAT, ZNF217, ZNF507, ZNF646, ZNF827, ZSWIM8

Column: mmc18.xlsx-Sheet1-Table_S17_Gene_prioritization_by_PoPS_for_asthma_and_COPD_the_highest_1_of_PoPS_scores_Related_to_Table_S14_Table_S15_Table_S16_and_STAR_Methods; mmc18.xlsx-Sheet1-Unnamed_1
Caption: genes (9%) prioritized for COPD by PoPS overlapped with a prioritized gene for asthma (**Table S17**)  Table S17. Gene prioritization by PoPS for asthma and COPD (the highest 1% of PoPS scores), related to Tables S14–S16 and STAR Methods
Genes (350): ABCA1, ABCC9, ABCG1, ACE, ADARB2, ADD1, ADD2, ADRB1, ADRB2, AGR2, AGT, AGTR1, AHR, AKT1, ANK3, AP3M2, APOA1, APOA2, APOA5, APOB, APOC1, APOC3, APOE, APOM, APP, BACH2, BASP1, BATF, BAX, BCL11A, BCL11B, BCL2, BCL6, BDNF, BHLHE40, BIRC3, BRCA1, C1QA, C1QC, CAMK2A, CAMK4, CARD11, CBL, CCND2, CCR2, CCR4, CCR6, CCR7, CD226, CD247, CD28, CD3E, CD3G, CD4, CD40, CD44, CD74, CD83, CD86, CEBPA, CELF2, CFTR, CHRM1, CHRM3, CHRNA1, CHRNA2, CHRNA3, CHRNA4, CHRNA5, CHRNA6, CHRNA7, CHRNB2, CHRNB3, CHRNB4, CHRNE, CHRNG, CHST15, CLCF1, CLU, CREBBP, CSF1, CSGALNACT1, CTHRC1, CTLA4, CTNNB1, CUL3, CX3CR1, CYTIP, DAB2, DCC, DLG4, DOCK10, DOCK4, DRD1, DRD2, DSCAM, EBF1, EGFR, EP300, EPB41, EPHA3, EPHB1, ERBB4, ESR1, ETS1, EXOC6, FABP4, FAS, FCER1A, FCER1G, FGFR2, FKBP1A, FLT3LG, FNBP1, FOXP1, FOXP2, FYN, GALNTL6, GATA3, GATAD2B, GIMAP5, GLRA1, GPR171, GPR183, GRB2, GSK3B, GSTA1, GSTO1, GSTP1, HDAC1, HDAC2, HDAC3, HDAC4, HDAC7, HIF1A, HIPK2, HMOX1, HTT, ICOS, ICOSLG, ID2, IFNG, IKZF1, IL10, IL13, IL18R1, IL1B, IL1R1, IL2, IL21R, IL23A, IL27RA, IL2RA, IL2RB, IL4, IL4I1, IL4R, IL6, IL7R, INPP5D, IRF3, IRF4, ITGB7, ITK, ITPKB, JAK1, JAK2, JAK3, JARID2, KIF1B, KIT, KL, KLRB1, LAMB1, LAT, LCAT, LCP2, LIF, LIG4, LPL, LRP1, LTA, LTB, LYN, LYPD1, LYZ, MAD1L1, MAFB, MAP4K4, MAPK10, MAPK7, MAPK8IP3, MDM2, MEF2C, MFAP2, MGST1, MGST2, MGST3, MITF, MKKS, MYD88, MYO1G, NAB2, NCKAP1L, NCOA3, NCOR1, NCOR2, NCR3, NFATC1, NFATC2, NFKB1, NFKB2, NFKBIZ, NHERF1, NMBR, NOD2, NR3C1, NR4A1, NR4A3, NRXN3, NSMCE4A, NTF3, NTRK2, OSR1, PAXIP1, PBX3, PCDH9, PCSK9, PDCD1, PDE3B, PIK3CD, PIK3R1, PITPNC1, PLTP, PML, POLR2A, POLR2E, POU3F1, PPARG, PPP1CA, PPP1CC, PPP1R9B, PPP3CA, PRKACA, PRKAR1B, PRKCQ, PRNP, PTGS2, PTK2B, PTPN11, PTPN22, PTPN6, PTPRC, PTPRE, PTPRJ, RAC1, RAI1, RAMP1, RAPGEF5, RARA, RBP4, REL, RELA, RELB, RELN, REN, RGS2, RORA, RUNX1, RUNX1T1, RUNX3, RXRA, S100A6, SAMD4A, SATB1, SCN1B, SERPINA1, SH2D2A, SHANK3, SHC1, SHH, SIN3A, SIRT1, SKI, SLA, SLAMF1, SLIT2, SMAD1, SMAD2, SMAD3, SMAD4, SMAD7, SMC3, SMC6, SNCA, SOCS2, SOX4, SP1, SPTBN1, SRC, STAG1, STAT4, STAT5A, STAT5B, STAT6, STK17B, SUMO1, SUMO4, SYK, TBX21, TCF3, TESPA1, TFRC, TGFB1, TGFBR1, TGFBR2, THBS1, THRA, TNF, TNFAIP3, TNFRSF18, TNFRSF1B, TNFRSF25, TNFRSF4, TNFRSF9, TNFSF11, TNFSF14, TNFSF4, TNIP1, TP53, TRAF1, TRAF2, TRAF3, TRAF6, TRIO, TXK, UBC, UBE2D2, UBE2D3, UBE2I, UNC5B, VCAN, VDR, WDR5, WNT5A, XCL1, YWHAZ, ZAP70, ZC3H12A, ZNF804A

Column: mmc9.xlsx-Sheet1-Unnamed_5
Caption: in the all-biobank meta-analysis, 49 did not reach genome-wide significance in the EUR-only meta-analysis (**Table S8**)  Table S8. Loci not significant in the biobank meta-analysis with only EUR ancestry participants, related to Figure 2 and Table S2
Genes (30): BCL2, BLK, BORCS5, CAMK2G, CD226, CEP43, FCGRT, FOXK1, FPR3, ITPKB, KYNU, NAA38, NCOA1, NSD1, OR10J5, PLA2G6, PLCE1, PRR5L, RASGEF1A, SH3PXD2A, SIK3, SLMAP, THOP1, TSPAN8, VTA1, WBP11, XRN1, ZBTB25, ZC3H12D, ZNF365

Column: mmc16.xlsx-Sheet1-Unnamed_10
Caption: no significantly associated genes from the AFR meta-analysis (all p > 2.51 × 10−6) (**Table S15**)  Table S15. Gene prioritization by MAGMA for COPD (p-value < Bonferroni-corrected p-value thresholds), related to STAR Methods
Genes (74): AAGAB, ACAD10, ADAMTS7, ALDH2, AMT, ATF6B, ATXN2, BACH2, BCKDK, BRAP, BSN, C4B, CCDC63, CDHR4, CHRNA2, CHRNA3, CHRNA4, CHRNA5, CHRNB4, CHURC1-FNTB, CLU, CUX2, DCBLD1, EPHX2, ERBB2, ERP29, FCGR3A, FKBPL, GAL3ST4, GMPPB, GPC2, GPX1, GSDMB, HECTD4, HSPA6, HYKK, IL18R1, IP6K1, IQCH, IREB2, IRF1, KAT8, LRRC3C, MAPK3, MAPKAPK5, MED24, MYL2, NAA25, NICN1, ORMDL3, PDLIM4, PGAP3, PINX1, PNMT, PRAG1, PRSS53, PRSS8, PSMA4, PVRIG, RHOA, RNF123, RPL6, SH2B3, SOX7, STAG3, TCAP, THRA, TMEM116, TNXB, TRAFD1, UBA7, VKORC1, XKR6, ZNRF1

Column: mmc3.xlsx-Sheet1-Unnamed_6
Caption: at r2 > 0.07, estimated using a reference panel from individuals in 1000 Genomes34 (**Table S2**)  Table S2. Index variants of genome-wide significant loci discovered by asthma meta-analysis, related to Figures 2 and S2
Genes (101): ADAP1, ADGRE3, ADORA1, AHI1, ARFRP1, ASXL1, ATG5, BACH2, BCL2, BCL2L11, BLK, BORCS5, CAMK2G, CD226, CD247, CD28, CDHR3, CEP43, CLEC16A, COL15A1, COL16A1, D2HGDH, DGLUCY, DOCK3, EEFSEC, EHMT1, FADS2, FBXO38, FCGRT, FOXK1, FPR3, FTO, GLB1, GSDMB, HDAC7, IL13, IL2RA, IL33R, IL4R, IL6R, IRAG1, ITPKB, JAZF1, KYNU, LPP, LRRC37B, MECOM, MTRFR, NAA38, NCOA1, NDFIP1, NEK6, NPNT, NSD1, OR10J5, OTULINL, OVOL1, PEX14, PIGL, PLA2G6, PLCE1, PLXNC1, POLG2, PPARG, PRR5L, PTK7, PTPRK, RAD51B, RASGEF1A, RIN3, RORA, RTL1, RUNX3, SDF4, SH3PXD2A, SIK3, SLC39A8, SLMAP, SMAD3, SMG6, STAT5B, STAT6, STAU2, STX1B, SYMPK, TBL1XR1, TEF, THOP1, TLR1, TNFAIP8, TNFRSF8, TSPAN8, VTA1, WBP11, WDPCP, XRN1, ZBTB25, ZC3H12D, ZDHHC12, ZNF365, ZSCAN5A

Column: mmc15.xlsx-Sheet1-Unnamed_10
Caption: no significantly associated genes in the AFR cohort (all p > 2.51 × 10−6) (**Table S14**)  Table S14. Gene prioritization by MAGMA for asthma (p-value < Bonferroni-corrected p-value thresholds), related to STAR Methods
Genes (453): AAGAB, ABHD16A, ABI3, ACBD4, ACO2, ACOXL, ACSL6, ADAD1, ADAM19, ADAMTS4, ADAMTSL3, ADAP1, ADORA1, AGER, AGPAT1, AHI1, AIF1, AKAP5, APOA2, APOM, AQP10, ARFRP1, ARHGEF38, ATF6B, ATP6V1G2, B3GALT6, B4GALT3, BACH2, BAG6, BCKDK, BCL2L11, BCL6, BCL7C, BLTP1, BRD10, BRD2, BTBD7, BTC, BTNL2, C1QTNF12, C2, C4A, C4B, C6orf15, C6orf47, CAMK4, CAPSL, CASR, CCDC134, CCHCR1, CCL19, CCNI2, CD226, CD247, CD28, CD70, CDHR3, CDK12, CDK2, CDK2AP1, CDSN, CFB, CHD3, CHGA, CIITA, CLEC16A, CLEC17A, CLIC1, CLIC4, COG6, COL15A1, COL16A1, COXFA4L2, CRTAP, CSDC2, CSF2, CSF3, CSNK2B, CSTA, CTAG1A, CTAG1B, CTF1, CUL9, CYB5D1, CYP21A2, D2HGDH, DCAKD, DDAH2, DDR1, DDX39B, DDX6, DENND1A, DEXI, DFFA, DNALI1, DNPH1, DOCK3, DUSP1, DXO, EEFSEC, EGFL8, EHMT2, EMC2, EMSY, ERBB2, ERBB3, ERMP1, EXOC2, FADS1, FADS2, FADS3, FAM114A1, FAM227B, FAM3A, FBXL19, FBXL20, FBXO38, FBXO45, FCER1G, FEN1, FGF10, FKBPL, FMNL1, FOXP1, FTO, G6PD, GADD45G, GAL3ST2, GATA3, GDPD3, GLB1, GLDC, GMEB2, GNL2, GPANK1, GPR18, GPR183, GPSM3, GRB7, GSDMA, GSDMB, GSTCD, GTF2H4, GVQW3, HAX1, HDAC7, HELZ2, HEXIM1, HEXIM2, HIVEP2, HLA-B, HLA-C, HLA-DMB, HLA-DOA, HLA-DOB, HLA-DQA1, HLA-DQA2, HLA-DQB1, HLA-DQB2, HLA-DRA, HLA-DRB1, HLA-DRB5, HSD3B7, HSPA1A, HSPA1B, HSPA1L, IDE, IKZF3, IKZF4, IL13, IL18R1, IL18RAP, IL1R1, IL2, IL21, IL21R, IL2RA, IL2RB, IL3, IL33, IL33R, IL36R, IL4, IL4R, IL5, IL6, IL6R, IL7R, ING5, INSL4, INSL6, INTS12, IQCH, IRF1, ITGB8, ITPK1, ITPKA, ITPR3, JAK2, JAZF1, KAT5, KDM6B, KDM8, KIF3A, KMT5A, LAGE3, LIME1, LMAN2, LOC100996598, LOC105371932, LPP, LRP1, LRRC32, LRRC37B, LRRC3C, LSM2, LST1, LTA, LTAP1, LTB, LY6G5B, LY6G5C, LY6G6C, LY6G6D, LY6G6F, MAP3K14, MAPKAPK3, MCCD1, MDH1, MEAF6, MECOM, MED1, MED24, MEI1, MICA, MICB, MIEN1, MLLT10, MPHOSPH9, MPIG6B, MSH5, MTHFD1, MTRFR, MUC2, MUC22, MUC5AC, MUCL3, MYBPH, MYOG, MYRF, NAA38, NAB2, NCOR1, NCR3, NDFIP1, NDUFS2, NEK6, NELFE, NEMP1, NEU1, NEU4, NEUROD2, NFKBIL1, NKX2-2, NMT1, NOTCH4, NPNT, NR1D1, NR1I3, NRROS, NSMCE1, NT5C2, NXPH4, ORAI3, ORMDL3, OSBPL7, OVOL1, P4HA2, PA2G4, PBX2, PCSK7, PDLIM4, PEX14, PGAP3, PHB1, PHF5A, PHOSPHO1, PIGL, PLAGL2, PLCD3, PLCE1, PLXNA3, PLXNC1, PMEL, PMM1, PNMT, POFUT1, POLR1H, POLR3H, POU5F1, PPARG, PPOX, PPP1R1B, PPT2, PRAG1, PRRC2A, PRRT1, PRSS36, PRSS53, PRSS8, PSMB7, PSMB8, PSMB9, PSMD3, PSORS1C1, PSORS1C2, PTK7, PTPRC, RAB5B, RAD50, RAD51B, RANGAP1, RBM6, RDH16, RGS14, RIC1, RILPL2, RIN3, RNASEH2C, RNF39, RNF5, RORA, RPS26, RSPH6A, RSPO1, RTEL1, RTP2, RUNX3, RUVBL1, SAPCD1, SCAPER, SCUBE3, SDF4, SDK1, SDR9C7, SEMA3F, SEPTIN8, SESN1, SETD1A, SFTA2, SHMT2, SKIC2, SKIDA1, SLC10A3, SLC22A4, SLC22A5, SLC22A7, SLC25A46, SLC2A4RG, SLC44A4, SLC48A1, SLC7A10, SLC9A2, SLC9A4, SLFN5, SMAD3, SMARCE1, SMG6, SNF8, SNIP1, SOWAHA, SPATA32, SPEF2, SRF, STAC3, STARD3, STAT5A, STAT5B, STAT6, STIM2, STMN3, STX1B, STX4, SUOX, SUZ12, SYMPK, TAB2, TAGLN, TAP1, TAP2, TBL1XR1, TBX21, TCAP, TCF19, TCHH, TEF, THAP12, THRA, TLR1, TLR10, TLR6, TM9SF2, TMEM232, TMEM258, TMEM88, TMPPE, TNC, TNF, TNFAIP3, TNFRSF18, TNFRSF4, TNFRSF6B, TNFSF15, TNFSF4, TNXB, TOB2, TOMM40L, TPD52L3, TPM3, TSBP1, TSLP, TTBK1, TTC19, TTLL10, UBAC2, UBAP2L, UBE2Z, UBL4A, UGT3A1, UHRF2, UNC79, VARS1, VARS2, VKORC1, VWA7, WDPCP, WDR36, WHR1, XKR6, ZBTB12, ZBTB25, ZBTB46, ZC3H12D, ZC3H7B, ZFPM1, ZGPAT, ZNF366, ZNF646, ZNF652, ZNF668, ZNF76, ZPBP2, ZSWIM7
